Paper: PMC5751362
Source: Rummagene, which extracts columns of genes from supplementary tables. Genes are given as human symbols even where the study used another organism, and not in the table's order.

Column: ijms-18-02763.nxml--GENE; ijms-18-02763.nxml--Ensembl
Caption: a degree >17 is chosen as hub genes from the network for further analysis (**Table 4**)  The gene nodes with a network degree >17FARS2FBXO22FLT3GATA4 [25] *ITSN2 [29]KIF18ALONRF1NCOA3PCNT [43]PJA2SYT1 [47]TRIM39WDFY2 [52] **AK4ASB15ATF2 [29]BUB1BDHX15DNM3 [62] *ETV6FBXL13 [67,68] **HECW2MEF2C [72] *NR3C1 [75]BDE4DRNF19BRNF217RXFP2RYR1THBS2AKT3 [93] *BARD1CTNNA2 [11,96]HDAC7ITGAVPARD3 [102] *PCSK2
Genes (115): ABL1, ACTN4, ADCY8, AK4, AKT3, ANAPC5, ASB15, ATF2, BARD1, BCL2, BUB1B, CACNA1C, CACNA1D, CCND2, CCND3, CDC27, CDH2, CDH5, CDK1, CDK6, CHRM2, CTNNA2, CTTN, CUL4A, DCTN1, DHX15, DICER1, DLG1, DLG2, DNM3, EFCAB13, EHHADH, EPHB1, ERBB4, ETV6, FARS2, FBXL13, FBXO22, FBXO32, FGF2, FLT3, GATA4, GNB5, GNG7, GRIA1, GSK3B, HDAC7, HECW2, IQCB1, ITGAV, ITPR1, ITSN2, KIF18A, KIT, KMT2A, LMO7, LONRF1, MAP3K1, MAPK6, MAPRE1, MEF2C, MITF, MTHFD1L, NCOA3, NCOR2, NEDD4L, NR3C1, PARD3, PCNT, PCSK2, PDE4D, PIK3C2B, PIK3C2G, PJA2, PLCB1, PLCG2, PNPLA6, POLR2A, POLR2H, PPM1B, PPP4C, PRKCA, PRKCE, PRKG1, PRKN, PTEN, PTPN11, RAD50, RAD51, RAD51B, RAF1, RAP1A, RB1, RIT2, RNF19B, RNF217, RUNX1, RXFP2, RYR1, SH3GL2, SIRT1, SMARCA2, SYNJ1, SYNJ2, SYT1, THBS2, TJP1, TRIM39, TRIM9, UBE2D1, UBE2D4, UBE2R2, UBQLN1, WDFY2, ZBTB16

Column: ijms-18-02763.nxml--Hub_Gene_2
Genes (23): AK4, ASB15, BARD1, BUB1B, DHX15, ETV6, FARS2, FBXO22, FLT3, HDAC7, HECW2, ITGAV, KIF18A, LONRF1, NCOA3, PCSK2, PJA2, RNF19B, RNF217, RXFP2, RYR1, THBS2, TRIM39
